Paper: PMC8814441
Gene lists read by software from the paper's tables and supplementary files (Rummagene). Names were converted to human gene symbols, whatever the organism studied; row order is not kept.

Column: DataSheet5.CSV--Unnamed_0
Caption: Click here for additional data file
Genes (255): ABI3, ADAMDEC1, ADAMTS15, ADAMTS18, ADAMTS3, ADGRL4, ADORA3, AHSP, AIM2, ANXA5, ARHGEF10L, ASTN1, ATP10B, ATP12A, ATP9A, AVPR1B, AZGP1, B3GALT1, BATF2, BCL2A1, BMP5, BMPER, BNC1, C1orf162, C5AR1, CASP1, CCL23, CCNJL, CCR5, CD14, CD163, CD1D, CD276, CD300C, CD300E, CD300LB, CD4, CD86, CDC42EP1, CDH11, CEBPB, CHL1, CIMAP1C, CLEC7A, COL14A1, COL2A1, COL3A1, COL4A2, COTL1, CREB5, CRIP1, CSPG4, CT45A1, CTSD, CTSE, CTSZ, CUEDC1, CX3CR1, CXCL10, CXCL12, CXCL16, CYP4F11, CYP4F2, CYTL1, DHRS9, DKK2, DLL3, DOK2, DOK5, EBF3, EBF4, EBI3, EDN3, EFNB3, EGF, EGFR, ENPEP, EPB41L3, FBLN1, FFAR2, FGD2, FGD4, FGF13, FGR, FLRT2, FLVCR2, FRMD6, FST, FUT1, GABRD, GFRA1, GPBAR1, GUCY1A2, GYPA, HCK, HHIP, HK3, HMOX1, HNMT, HOXB5, HOXB6, HOXB7, HOXB8, IFI30, IL10, IL1R2, IL1RN, IL31RA, IL33, IL4I1, INA, IRX5, ITGA7, ITGAM, ITGAX, ITGB2, JAML, KCNC3, KCNE1, KCNJ2, KCNN2, KCNQ1, KCTD12, KIAA1217, KIF26A, KRT7, LAMC3, LDLRAD3, LEP, LFNG, LGALS1, LGALS2, LIFR, LILRA1, LILRA5, LILRA6, LILRB1, LILRB2, LILRB3, LILRB4, LMNA, LRRC25, LRRC9, LST1, LYNX1, MAFB, MCF2L, MED12L, MEFV, MPEG1, MRC1, MS4A4A, MS4A6A, MSR1, MT1E, MXRA5, MYBPC1, MYBPH, MYO7A, MYOF, MYT1L, NALF2, NCF2, NECAB2, NINJ1, NLGN1, NRCAM, NRXN3, NTRK2, NTRK3, OGDHL, OR10H1, OR2AT4, OXGR1, P2RY13, PCDH18, PCDHB12, PCDHB16, PDGFRA, PDPN, PDYN, PENK, PGA3, PGBD5, PHLDA2, PKIB, PLAAT1, PLD3, PPFIA2, PTAFR, PTGFR, PTPRO, PURG, RAB31, RASL12, RBM47, RGS9BP, ROR2, RRAS, S100A12, S100A6, S100A8, S100A9, SAMHD1, SAT1, SECTM1, SEL1L2, SELE, SEMA6D, SERINC2, SGMS2, SHD, SHISA4, SHTN1, SIGLEC16, SIX3, SIX4, SLC15A3, SLC25A21, SLC38A3, SLC43A2, SLC8A1, SLIT2, SPOCK1, SRGAP1, STX11, SYT17, TAFA5, TERB2, TFF3, TGM3, THBS1, TLCD4, TLR5, TLR7, TLR8, TMEM132C, TNFAIP2, TNFRSF1B, TNFSF15, TRH, TRIL, TWIST1, UGT2B11, UGT3A2, UNC93A, UPK3A, VDR, VENTX, VNN2, VSIR, ZFHX4, ZFPM2, ZNF385A, ZNF648
